Paper: PMC12412999
Gene lists read by software from the paper's tables and supplementary files (Rummagene). Names were converted to human gene symbols, whatever the organism studied; row order is not kept.

Column: pone.0328911.s008.xlsx-Supplementary_VIII-SVIII_Top_600_DEGs_in_AML-NK_vs_healthy_controls
Genes (522): AARSD1, ABAT, ABTB1, ACAP2, ACOX1, ADAR, ADGRA3, AFMID, AHCTF1, AHI1, AKNA, ALPL, AMPD2, ANKRD13A, ANKRD44, ANLN, AOC2, AOC3, APBB1IP, APC, APOL2, ARFIP1, ARHGAP23, ARHGAP25, ARHGAP30, ARHGAP33, ARHGAP9, ARHGEF17, ARHGEF39, ARID4B, ATAT1, ATP8B4, AUNIP, B3GALNT1, BACH1, BAHCC1, BCL10, BCL2L2, BEND2, BID, BMP1, BOD1L1, BSPRY, BTBD3, BTN2A1, BUB1, BUB1B, BZW2, C1QTNF4, C20orf96, C21orf58, C3orf80, CAB39, CANT1, CASP4, CATSPER2, CBX2, CBX7, CCDC14, CCDC150, CCDC169, CCDC171, CCNA1, CCNE2, CCSER2, CDC25A, CDC42EP2, CDC42SE1, CDC45, CDC6, CDCA3, CDCA5, CDK6, CDT1, CENPI, CENPP, CENPU, CEP19, CEP57L1, CFLAR, CHD1L, CHEK1, CHEK2, CHKA, CHMP7, CIT, CKAP2L, CLEC11A, CLSPN, CMBL, CMTM6, CNTROB, COL23A1, COL24A1, COQ10B, CPAP, CPXM1, CREB3L4, CREBBP, CRISPLD1, CRLF3, CTPS1, CTPS2, CXCR2, CYB5R5, CYRIB, DAZAP2, DBF4B, DECR2, DEDD2, DEPDC1B, DEPTOR, DHRS13, DHX34, DIAPH3, DNAH14, DNMT3B, DOC2A, DONSON, DRC2, DSCC1, DTL, DYNC2LI1, DYRK3, E2F1, E2F8, EEIG1, EFHC1, EGFL7, ELL, EME1, EMID1, EPDR1, EPHB1, ERBIN, ERG, ERLIN1, ESPL1, EVI2B, EXO1, EXTL2, EXTL3, EZH2, FABP5, FAH, FAM174A, FAM227A, FAM53B, FAM53C, FAM8A1, FANCI, FANCL, FAS, FGD3, FKBP7, FLOT2, FLT3, FOXM1, FOXO4, FRAT2, FUT4, GEN1, GINS1, GINS2, GK, GMNN, GOLGA8N, GOLIM4, GPR135, GPSM1, GPSM3, GPT2, GRB2, GRIK5, GRK4, H3-3A, HACD1, HADH, HAPSTR1, HASPIN, HBD, HELLS, HJURP, HLA-E, HMGB3, HNRNPAB, HROB, HSDL2, HSPG2, HYCC2, IDS, IFI27L1, IFIT2, IFIT3, IFITM2, IFNAR1, IFT122, IFT140, IFTAP, IGF2BP2, IGLL1, IL23A, INKA2, IPMK, IQGAP3, IRAG1, IRAG2, IRF2, ITGA9, ITM2B, ITPK1, ITPKB, JADE3, JAK1, KANK2, KAT6A, KCTD3, KDM6B, KIAA0040, KIAA0232, KIAA1549, KIF14, KIF15, KIF18A, KIF18B, KIF24, KIF2C, KIF4A, KIT, KLF3, KLHL23, KNL1, KNTC1, LBH, LBHD1, LDLRAP1, LIMD2, LIMK2, LITAF, LMBRD1, LPAR4, LPIN2, LRP5, LRRC34, LRRN3, LYN, LYSMD2, MAFG, MAK, MAP2K4, MAPK12, MARK2, MAT2A, MBP, MCM10, MCM2, MCM4, MDFI, MED11, MELK, MEX3B, MICALL2, MKNK2, MND1, MNS1, MOB3A, MPO, MPPE1, MSH5, MSL1, MSRB3, MTHFD1L, MTHFD2L, MYB, MYCN, MYL6B, MYOZ3, N4BP1, NBR1, NCAPG, NCK2, NCOA1, NDE1, NDEL1, NDUFAF6, NEIL3, NEK7, NIBAN1, NIT2, NME2, NOSIP, NOTCH1, NPM2, NPR3, NR1I2, NRBF2, NREP, NRG4, NRXN2, NTN1, NUDT6, NUMB, NUSAP1, NYNRIN, OAZ2, OCRL, OIP5, OLFM2, ORC1, ORC6, OSBPL2, OXNAD1, PACS1, PACSIN2, PAICS, PARPBP, PBX2, PCLAF, PFAS, PGBD1, PHC2, PHF7, PICALM, PIGX, PIGZ, PIK3CD, PISD, PIWIL4, PKMYT1, PLAU, PLD1, PLK4, PLPPR3, PLTP, PNRC1, POLE2, POLG2, POLQ, POLR3G, PPP1R18, PPP1R3B, PPP2R5C, PPP4R1, PRSS57, PSD4, PSMG1, PTPN4, PTPRC, R3HDM4, RAB7B, RAD51AP1, RAD54L, RALB, RAP1A, RASA3, RASSF2, RASSF3, RASSF5, RAVER2, RBFA, RBL2, RCAN3, RCCD1, RCN1, RECQL4, RESF1, RFFL, RFX8, RHEX, RIGI, RNF13, RNF141, RNF19B, RPL36A, SAMD9, SAPCD1, SBNO2, SCARB1, SCCPDH, SCLT1, SCML2, SDCBP, SEC14L1, SEMA4B, SEMA4D, SERINC1, SHANK3, SHISA5, SKA3, SLC15A2, SLC15A4, SLC17A9, SLC19A1, SLC22A16, SLC25A44, SLC27A2, SLC45A4, SLCO4A1, SMCHD1, SMIM24, SNRK, SNX11, SOD2, SOX4, SP110, SPAG5, SPC24, SPINK2, SPNS2, SPOPL, SPRYD4, SPTA1, SRPK2, ST3GAL3, ST8SIA4, STAR, STAT5B, STIL, STK17A, STK4, STK40, STMN1, SUCNR1, SUSD6, SUV39H2, SYCE2, TAGAP, TARBP1, TBC1D14, TBCE, TCF20, TCL1A, TDP2, TEC, TECPR2, TEDC2, TFPI, TGFBR2, THAP5, THOC1, TIAM2, TICRR, TIE1, TIGD3, TK1, TLE3, TLR1, TMCC1, TMEM120B, TMEM140, TMEM154, TMEM17, TMEM201, TMEM217, TMEM220, TMEM44, TNFRSF10C, TNFRSF1A, TNFSF14, TONSL, TOPORS, TPRG1L, TPX2, TRAFD1, TRAIP, TRANK1, TRIM21, TRIM45, TRIP13, TROAP, TRPM6, TSEN34, TTF2, TTK, TUBB1, TUT7, TYMS, UBE2B, UBN1, UBXN2B, UCK2, UHRF1, VCPIP1, VWCE, WAS, WBP1L, WBP2, WDHD1, WDR31, WDR62, WDR90, WIPF1, WT1, WWP2, XKR8, XPO6, XRCC2, XRCC3, YPEL3, ZBTB12, ZBTB2, ZBTB8A, ZC3HAV1L, ZDHHC18, ZDHHC9, ZNF101, ZNF114, ZNF143, ZNF200, ZNF217, ZNF267, ZNF319, ZNF326, ZNF487, ZNF618, ZNF660, ZNF70, ZNF789, ZNFX1, ZNRF1, ZRANB3, ZWINT
